Source: Rummagene, which extracts columns of genes from supplementary tables. Genes are given as human symbols even where the study used another organism, and not in the table's order.

Genes (10): DUSP1, DUSP10, DUSP16, FOS, GADD45B, HSPA1A, HSPA1B, HSPA6, JUN, NR4A1
Column: toxins-09-00150.nxml--Gene_Name
Caption: the manufacturer’s instructions. The primers for real-time quantitative PCR were specific for human genes (**Table 1**)  Primers Used in Real-time PCRHSPA6HSPA1BHSPA1AFOSJUNNR4A1GADD45BDUSP16DUSP10DUSP1

Paper: PMC5450698
